Gene lists read by software from the paper's tables and supplementary files (Rummagene). Names were converted to human gene symbols, whatever the organism studied; row order is not kept.

Genes (17): AK9, ANAPC7, CHRM1, FOXN3, GTF2H4, ITPR2, KMT2C, LIMD1, METTL22, NLRC5, PLA2G4C, PSMB7, RINL, SND1, STK36, SV2A, TRRAP
Column: srep09124.nxml--Gene
Caption: the de novo variants were coding, involving 12 (27%) ALSTRIO patients (Tables 1 and **3**)  Rare coding de novo variants in ALS trio patientsAKD1ANAPC7CHRM1FOXN3GTF2H4ITPR2LIMD1METTL22MLL3NLRC5PLA2G4CPSMB7RINLSND1STK36SV2ATRRAP

Paper: PMC4360641
